Paper: PMC12041357
Source: Rummagene, which extracts columns of genes from supplementary tables. Genes are given as human symbols even where the study used another organism, and not in the table's order.

Column: 41598_2025_99755_MOESM2_ESM.xlsx-Table_5-Unnamed_3
Genes (509): ULK4, ATOSA, PPP2R2D, FXR1, SWT1, HGF, GPR75, FRMD6, RALGPS2, SPAG1, TRIM27, GNAS, EIF4G3, SETD2, CRCP, BLTP1, SRSF11, COL28A1, VCAM1, PSIP1, RSRC1, VPS13A, ACAP2, CSNK1G3, EPM2A, TANK, EHBP1, PTPRR, NME5, SPATA16, GALNT1, HOXA11, TBC1D32, PRH1, PCDH7, RPS6KC1, RALGAPB, CAPN7, MYCBP2, CEP192, EPS8, ENPP2, PAFAH1B1, SPEF2, TARS1, SEC24A, ELF1, BCCIP, CACNB2, RAD50, ADK, HOOK3, TCERG1, CIBAR1, RBM26, NDC80, XPR1, NCKAP1, GPR183, UACA, ALCAM, ZNF292, USP6NL, GPATCH2, MTMR9, APOB, CDC27, YTHDC1, DNAH12, CLDN18, CCDC7, USP28, TEX10, PRX, NPHP3, SLC38A9, PDZRN4, NVL, SMARCAD1, COP1, RNF150, CNTN5, GALNT13, CRISP1, WDFY3, RNGTT, GALNT11, INTU, VPS8, POT1, DNM3, SRFBP1, CCDC50, LARP7, MPIG6B, VPS50, EPS15, FBXO38, UGT2A1, HOXA4, CCDC88A, GLS, OR51E2, ST18, FLVCR1, GNB4, ARHGAP32, PARG, NUF2, AFTPH, KIF18A, XPO1, FILIP1, RABGAP1L, MICU1, CNTRL, AHI1, ERCC6L2, FANCI, ATP13A4, ARL13B, RTN4IP1, GALNT3, NEK10, STK3, SNX2, GCG, FUT8, GBE1, SOX6, ITGAD, TMEM168, MLIP, TMEM135, RNF145, CHI3L1, COL9A3, SH3YL1, RNF214, DHX36, TMEM131L, PIK3CB, AGMO, IMMP2L, NEGR1, MYEF2, MBNL1, ASB15, ERC1, NR3C1, ORC4, ERCC6, HTR1F, RLF, RAB11FIP2, PEX7, ARL2BP, GTF2H1, CACNA2D1, TENM3, CELF4, ORMDL1, PRPF39, CNOT2, FAR1, RALBP1, ATF6B, AGK, PHF20L1, PDCD4, FAM184A, P3H2, PDE7A, TBC1D12, EPC2, GALC, ROCK2, SETDB2, PRRT1, KIAA1328, ZHX1, NOX3, SLIT2, COCH, UBE3A, RBM39, RGS13, NUP214, OLA1, REV1, PPAT, UBR2, TAB2, ARIH1, SPAG9, PHETA2, AHCTF1, CEP295, PPP1R12A, CCDC171, SCAPER, SLC4A7, CNOT10, RTTN, SCAF8, PRRC2C, WIPF1, ATG5, ARHGEF12, RAB4A, PLEKHA5, CEP162, RUNX1T1, ARGLU1, CLOCK, ARFGEF1, TARS3, NSUN7, RSRC2, CBFA2T2, SMCHD1, ATG2B, PPP1R21, TBCA, RUFY1, REL, GALNTL5, PDE5A, SPAG16, KLHL5, DOP1B, FBXO11, ZHX1-C8orf76, DENND5B, QKI, HECTD1, TTC6, CHD1, FBXW7, APBB2, IFT81, RCAN1, PRMT2, STAM, PCGF3, ZNF331, CEP290, RP1, YTHDC2, UHRF2, PPFIA2, RAD54B, SF3B1, SCN3A, NME7, SH3D19, NDC1, TRAPPC11, PTPRK, RGS22, NSMCE4A, ENAH, DPH6, RGL1, MAGI2, TOP2B, VPS13C, DOCK7, SHOC2, UFSP2, ATAD2B, LSAMP, HEATR5A, OSBPL1A, PRL, FBN2, ZCCHC7, FHOD1, MAP2K4, TPRG1, SCAF11, NIPBL, ADAMTS6, DIPK1A, STRBP, IKZF2, AKT3, PPA2, FZD2, TAAR9, SBF2, PPP4R2, USP33, NRXN1, SGO1, EMCN, USP8, ATXN2, TMEM50B, SOX5, LPCAT2, ZNF654, TRPM7, PTER, DENND2C, ZNF354B, FGD6, ALDH7A1, ILRUN, RIMS2, MNAT1, CASP4, TSC22D2, TAOK3, ACYP2, EXOC6B, PTCD3, HERC3, LIFR, USH2A, CDIN1, ANK3, SLC30A9, IL5RA, ITFG1, ANKHD1, KLF14, PSME4, IL6ST, HP1BP3, TANC2, C1QTNF3, GEN1, CDC42BPA, RYR2, CNOT1, LCOR, ADGRA3, NBEAL1, DSTN, ZFPM2, CHD1L, RSF1, OSBPL9, LMBR1, FZD3, MINDY3, TDRD5, ANKRD44, FANCM, CAMK2D, MCTP1, RFPL2, TP63, IMMP1L, DENND4C, ELMO3, NEBL, TPD52, CCDC91, GDAP2, KIFAP3, GPHN, TAAR2, MED12L, PLCZ1, FBXL13, HOXA9, ARAP2, KMT2C, DDX4, GNAT3, ABI3BP, FILIP1L, MITF, CCNL1, STX19, HOXA5, KTN1, DST, SLC6A16, DOCK3, DDX10, PIK3C2G, CHN1, BICD1, PPM1E, SPAG17, FOXP2, ATP6V1H, WDFY2, UTRN, BMP2K, DNAH7, RIC1, TMCC1, UBR3, DGKH, MYBL1, ZC3H12C, GIN1, WNK1, CEP85L, TMEM68, METTL4, VPS13B, ZRANB3, METTL8, GLIPR1L2, BIRC6, AGTPBP1, GC, RBMS3, BMPR2, SYCP2, IREB2, NMNAT3, SLK, AP4E1, DLGAP1, WDR17, SNU13, RASAL2, CALHM4, GRM6, DEFA4, INTS6, DNAI4, GRID2, ANKRD22, PCDH9, EML4, RIMS1, PEX1, LUC7L2, SPICE1, TRPC3, VWA8, MAP3K1, NFAT5, HS2ST1, PDSS1, TSHR, ADAM20, TLK2, SRBD1, SENP6, IGSF10, TXK, WAPL, KLHDC1, MFF, AGFG1, CEP55, CD2AP, NAALADL2, PPHLN1, OSBPL8, SMARCC1, ASH1L, MIOS, RUFY3, SVEP1, PPT2, NUDT6, MACROD2, TTC19, PTPRD, CEP350, ECT2L, LONRF1, NINJ2, AP1G1, CLCN3, BICC1, DROSHA, RTKN2, SRGAP1, ANKRD12, PTPN4, ZFAND3, COL21A1, DENND4A, NNT, TRIP12, UGT2A2, SP4, DHFR, PIBF1, SLC26A5, STRN, C2CD5, DNA2, MED25, LBR, ARHGAP29, HERC4, PPP2R3A, PEX5L, ELF2, RANBP17, MKRN3, SLMAP, TM2D3, UBR5, TTC17, GLCCI1, CPT1B, TDRD3

Column: 41598_2025_99755_MOESM2_ESM.xlsx-Table_12-Unnamed_3
Genes (44): DMRT1, KLF10, HNF1A, FOXD3, NPAS4, MEF2A, NKX2-2, KLF4, ARNT, ZIC1, CUX1, EGR1, KLF14, PLXNA2, HOXA11, HOXA13, GLIS3, ZNF136, NKRF, PROP1, THRA, CRX, GSC, STAT6, MYNN, THRB, SREBF2, HOXD12, GFI1B, PDX1, MEF2B, RARA, NKX2-5, PITX1, BCL11A, NKX3-2, MEF2C, HNF1B, NKX3-1, SNAI1, FOXF1, PBX2, IRF3, PAX7
